Paper: PMC7403033
Source: Rummagene, which extracts columns of genes from supplementary tables. Genes are given as human symbols even where the study used another organism, and not in the table's order.

Column: main.nxml--Plant_parts
Caption: The main compounds (>5%) present in the composition of these oils are summarized in **Table 2**  Main compounds (>5%) of the essential oils from species of HyptidinaeDLFLDFFAPFFDAPFSS
Genes (5): CFD DAP EDAR FAP FLT3LG
